Paper: PMC4971924
Gene lists read by software from the paper's tables and supplementary files (Rummagene). Names were converted to human gene symbols, whatever the organism studied; row order is not kept.

Column: CAM4-5-1962.nxml--Gene
Caption: From our 57**1**  TFs that expressed differently in both H358 and MCF10a cellsZEB1SNAI1SNAI2MAFZEB2ELK3E2F7SMAD7ETS1SMARCA1RAI14TGFB1I1LMCD1SKILJARID2RUNX2JAZF1ID2RNF2MITFNFIBZNF488EIF1AXPIREEF1A2TBL1XELL3IKZF2TOB1LSRSMAD3IRF5E2F2OVOL2EHF
Genes (33): E2F2, E2F7, EEF1A2, EHF, EIF1AX, ELK3, ELL3, ETS1, ID2, IKZF2, JARID2, JAZF1, LSR, MAF, MITF, NFIB, OVOL2, PIR, RAI14, RNF2, RUNX2, SKIL, SMAD3, SMAD7, SMARCA1, SNAI1, SNAI2, TBL1X, TGFB1I1, TOB1, ZEB1, ZEB2, ZNF488

Column: CAM4-5-1962-s003.xlsx-Table_S1-Table_S1_Top_50_genes_expressed_differently_in_H358_or_MCF10a_cells
Caption: Table S1. Top 50 genes differentially expressed in H358 and MCF10a cells. Table S2. Common differentially expressed EMT genes shared between H358 and MCF10a. Table S3. 58 core EMT‐related genes shared by our GES and Gupta's GES. Table S4. RT‐qPCR validation of 65 known EMT‐associated genes  Click here for additional data file
Genes (43): ACKR3, ADGRF1, ADIRF, AGR2, AP1S3, APCDD1L, ARHGEF40, ATP2C2, BNC2, BSPRY, CLDN3, CSF1R, CYP24A1, DNAH2, ELF3, FA2H, FAP, FGFBP1, FOXS1, FXYD3, GPC6, GRHL2, HOPX, IL2RB, INHBB, LHB, LY6D, MMP9, MYO5C, NKAIN4, NKD2, NNMT, PRODH, PSCA, RAMP1, S100P, SERPINB3, SERPINB4, SERPINE1, SLAMF8, SPTB, SRPX, TMPRSS4

Column: CAM4-5-1962-s003.xlsx-Table_S1-Unnamed_4
Genes (49): ADAM19, ADH1A, ADH1C, ADORA2B, BBOX1, CLDN1, CYP4B1, DAB2, DOK7, ENTPD2, FAP, FGFBP1, FGFR3, FN1, FXYD3, GPR68, HSD17B2, IL7R, ITGB3, KANK4, KCNJ15, KCNMB4, KLRC3, KRT13, KRT15, LBH, LCE3D, LCN2, MAL2, MMP9, ORM1, ORM2, PDE4DIP, PHACTR3, POSTN, RAB17, SAMSN1, SCG5, SCNN1G, SERPINB3, SERPINB4, SERPINE1, SFTPD, SPINK6, SULF1, SUSD2, SYT8, TMT1A, TNNI2

Column: CAM4-5-1962-s003.xlsx-Table_S2-Unnamed_1
Genes (526): ABCA1, ABCA12, ABHD17C, ABLIM1, ABLIM3, ACKR3, ADAM19, ADAMTS1, ADAMTS4, ADAMTS6, ADAP1, ADGRF1, ADH1A, ADH1C, ADIRF, ADORA2B, AIF1L, AKAP1, AKR1B10, AKT3, ALDH3A1, ALDH3A2, ALOX5AP, ALPK2, AMY1C, ANK3, ANKRD18A, ANO6, ANXA6, AP1M2, AP1S2, AP1S3, APCDD1L, APOC1, ARHGAP26, ARHGAP30, ARHGAP45, ARHGAP8, ARHGEF4, ARHGEF40, ASPHD1, B4GALNT1, BEND6, BET1L, BIK, BLNK, BMF, BMP1, BPGM, C12orf75, C15orf62, C19orf33, C1orf116, C1orf226, C2orf15, C5AR1, CA11, CARHSP1, CASZ1, CAVIN2, CBLC, CBR3, CCDC57, CCDC74B, CCDC80, CCDC88C, CD9, CDC42BPG, CDC50B, CDH1, CDH11, CDH2, CELSR2, CENATAC, CEP170, CES4A, CFD, CFI, CGNL1, CHCHD10, CHDH, CHRNA9, CHST2, CHSY1, CKMT1A, CLDN1, CLMN, CMTM3, CMTM8, CMTR1, CNPY4, COBL, COBLL1, COL13A1, COL16A1, COL6A2, COL8A1, COMTD1, CPEB1, CPLX1, CRB3, CSF1R, CTSC, CTSD, CTSL, CXADR, CYFIP2, CYP4X1, DAB2, DAB2IP, DAPK2, DAPP1, DBNDD2, DDAH1, DEFB103B, DENND2B, DENND2D, DHRS9, DIXDC1, DNAH11, DNAJB5, DOK7, DOP1A, DSP, DST, DYRK3, E2F2, E2F7, ECHDC2, ECM1, ECSCR, EDN1, EEF1A2, EHF, EIF1AX, ELK3, ELL3, EMP3, ENKUR, ENTPD2, ENTPD8, EPB41L4A, EPCAM, EPHA10, EPN3, EPS8L1, EPS8L2, ERBB3, ESRP1, ESRP2, ETS1, EVA1A, EVI2A, EXOC6, EXPH5, FAAH, FAAH2, FAM114A1, FAM184A, FAP, FBLIM1, FBXO32, FCSK, FDXR, FGFBP1, FGFR2, FGFR3, FILIP1L, FNDC4, FRMD6, FTL, FXYD3, GABARAPL1, GALNT10, GATM, GBP5, GEM, GFPT2, GJA1, GLB1L2, GLIPR2, GLS2, GMPR, GNA12, GNB5, GOLT1A, GPD1L, GPD2, GPR68, GRHL3, GRTP1, GSDME, GSE1, GSN, GSR, HAS2, HCAR3, HID1, HKDC1, HMGA2, HOOK1, HS3ST3A1, HS3ST3B1, HSD11B2, HSPA4L, HTRA1, ICA1, ICAM1, ID2, IER3, IFFO1, IFIT1, IFIT2, IGFBP2, IGFBP4, IKZF2, IL13RA1, IL13RA2, IL18, IL1R1, IL1RN, IL20RA, IL24, IL32, IL40, IL4I1, IL6R, INPP5D, INSIG1, IRF5, ITGA5, ITGAV, ITGB2, JAG2, JARID2, JAZF1, JCAD, KATNAL1, KCNK2, KCNK5, KDELR3, KDF1, KIAA1217, KIF3C, KRT15, KRTAP19-8, LAD1, LAMA5, LAMC2, LARP6, LIMCH1, LLGL2, LMCD1, LOX, LOXL2, LRATD2, LRRC15, LRRC73, LRRC8C, LSR, LTBP1, LTBP2, LY6D, MAF, MAGED2, MAL2, MAN1A1, MARVELD3, MCRIP1, MCUB, MDGA1, MELTF, MERTK, MEX3B, MFAP2, MFSD6, MGP, MISP, MITF, MLLT11, MMP1, MMP13, MMP14, MMP7, MMP9, MPZL2, MRC2, MROH6, MSANTD3, MST1R, MT-ND1, MTARC1, MUC20, MXRA7, MYO5C, NAGK, NAV1, NCK2, NFIB, NOS1AP, NOXA1, NPDC1, NPHS2, NPR2, NR6A1, NRCAM, NREP, NRIP3, NT5E, NUP210, OAS1, OAS3, ODAPH, OFD1, OLFML2A, OR5L2, OVOL2, P3H1, P3H3, P4HA2, P4HA3, PAEP, PALLD, PAPSS2, PARD6B, PCP2, PDE4DIP, PDGFRA, PDIA6, PDLIM3, PDLIM7, PERP, PGM3, PHLDB3, PHOSPHO2-KLHL23, PIK3C2B, PIK3CD, PIM3, PIR, PKIG, PKP2, PLAAT3, PLAAT4, PLAUR, PLEK2, PLEKHA6, PLEKHG4, PLEKHO1, PLOD2, PLS1, PLXNB1, PM20D2, PMEPA1, PMP22, PODNL1, POPDC3, PPFIBP2, PPL, PPP1R9A, PPTC7, PRICKLE2, PROC, PRODH, PRR15L, PRR5-ARHGAP8, PRRG2, PSCA, PSMD2, PTAFR, PTGES, PTHLH, PTPN22, PXDC1, QSOX1, RAB13, RAB17, RAB25, RAB26, RAB31, RAI14, RASEF, RCAN2, RDM1, RGCC, RGS17, RGS18, RHOV, RHPN1, RINL, RNF144B, RNF2, RNF43, ROBO4, ROR1, RTP4, RUBCNL, RUNX2, S100A14, S100P, S1PR4, SAMD10, SAMD12, SBK1, SCG5, SCNN1A, SDR16C5, SEC14L2, SEC23A, SEC24A, SEC24D, SELENOM, SERPINA1, SERPINB3, SERPINB4, SERPINE1, SERPINE2, SERPINH1, SH2D2A, SH2D3A, SH3RF2, SH3YL1, SHISAL1, SHISAL2A, SHMT1, SKIL, SLAMF8, SLC12A7, SLC16A5, SLC22A4, SLC22A5, SLC25A10, SLC25A19, SLC26A2, SLC27A2, SLC29A1, SLC2A3, SLC30A3, SLC7A5, SLCO2A1, SLIT2, SLIT3, SLPI, SMAD3, SMAD7, SMARCA1, SMIM3, SMPDL3B, SNAI1, SNAI2, SNTA1, SNTB1, SOCS3, SORL1, SORT1, SPARC, SPARCL1, SPHK1, SPINK5, SPINT2, SPOCD1, SPRY1, SPTBN2, SPTLC3, SRPX, ST14, ST3GAL1, STARD3NL, STEAP3, STON1, STRIP2, SUSD2, SYNE2, SYTL1, SYTL2, TACSTD2, TBC1D8, TBL1X, TENM2, TEX29, TGFB1, TGFB1I1, TGFBI, THEM6, TLCD4, TLR2, TM7SF2, TMC4, TMC5, TMED7-TICAM2, TMEM121, TMEM125, TMEM139, TMEM158, TMT1A, TNFAIP6, TOB1, TOP6BL, TPST1, TPST2, TRAF4, TRAK1, TREM1, TSPAN1, TUBA3C, TUBA4A, TUBA8, TUBB3, VASN, VAV3, VCAN, VEGFC, VIM, VPS13A, WFDC2, WNT5A, WNT5B, YIF1B, ZDHHC11, ZDHHC14, ZDHHC23, ZEB1, ZEB2, ZNF474, ZNF488, ZNF697, ZNF775

Column: CAM4-5-1962-s003.xlsx-Table_S3-Unnamed_0
Genes (55): ABCA12, ABLIM1, ANK3, AP1M2, ARHGAP8, BIK, CDC50B, CDH1, CDH11, CDH2, CELSR2, CKMT1A, CLDN1, CXADR, DST, ECM1, EXPH5, FAP, FGFBP1, FGFR2, FGFR3, FILIP1L, GLS2, HAS2, HOOK1, IGFBP2, IGFBP4, IL18, IL1RN, JAG2, KRT15, LAD1, LMCD1, LSR, LTBP1, LTBP2, MMP1, MST1R, MYO5C, PERP, PMP22, RAB25, S100A14, SH2D3A, SLPI, SMPDL3B, SPINT2, ST14, SYK, TGFB1I1, TNFAIP6, TSPAN1, VIM, WNT5A, ZEB1

Column: CAM4-5-1962-s003.xlsx-Table_S4-Unnamed_0
Genes (64): AHNAK, AKT1, BMP1, CALD1, CAMK2N1, CAV2, CDH1, CDH2, COL5A2, CTNNB1, DESI1, DSC2, DSP, EGFR, ERBB3, F11R, FN1, FZD7, GSK3B, IGFBP4, ILK, ITGA5, ITGAV, ITGB1, JAG1, KRT19, KRT7, MAP1B, MITF, MMP9, MSN, MST1R, NUDT13, OCLN, PLEK2, PTK2, PTP4A1, RAC1, RGS2, SERPINE1, SMAD2, SNAI1, SNAI2, SNAI3, SPARC, SPP1, STAT3, STEAP1, TCF3, TCF4, TFPI2, TGFB1, TGFB2, TGFB3, TIMP1, TMEFF1, TMEM132A, TSPAN13, VCAN, VIM, VPS13A, WNT11, WNT5A, ZEB1
